Paper: PMC6701410
Gene lists read by software from the paper's tables and supplementary files (Rummagene). Names were converted to human gene symbols, whatever the organism studied; row order is not kept.

Column: 8535273.f1.docx-0-Gene_name
Caption: Appendix Table 1: mRNA primers for QPCR  Click here for additional data file
Genes (7): CCL2, CCL5, CCR2, CD163, MRC1, NOS1, VEGFA
